Source: Rummagene, which extracts columns of genes from supplementary tables. Genes are given as human symbols even where the study used another organism, and not in the table's order.

Genes (9): F10 F9 ATP5PF F11 F3 F5 F7 F2 F8
Column: foods-14-02391.nxml-Table_2-Independent_Variables

Paper: PMC12249243
